Source: Rummagene, which extracts columns of genes from supplementary tables. Genes are given as human symbols even where the study used another organism, and not in the table's order.

Genes (71): HGF, DPP4, CCL21, LIF, SELP, CD14, TNFSF13B, MMP9, RETN, RARRES2, LEP, CCL11, MMP3, IL13, EGF, IL27, CD160, IL6, CCL17, MMP2, DLK1, SPP1, MPO, IL3, COL18A1, ANGPT2, IGFBP3, CD9, VEGFA, IL11, C5, IL17A, F3, CX3CL1, AREG, CCL5, IL15, DKK1, IL4, TNFRSF11B, PCSK9, SELE, ADIPOQ, POSTN, CXCL9, CXCL13, GDF15, RBP4, CRP, CCL2, CXCL16, CALCA, THPO, CD93, IL7, ICAM1, ANGPT1, HAVCR1, CD40, IL5, CXCL10, IGFBP1, IGFBP6, IGFBP5, IL22, TYMP, CXCL11, ENG, IL2, IL1RN, IL10
Column: ACEL-22-e13856-s005.xlsx-cytokine_array_data-analyte
Caption: IFN‐γ (20 ng/mL was determined by means of a cytokine array (Figure S7, Table **S4**)  Table S4  Click here for additional data file

Genes (88): GLA, RETNLB, SRXN1, ALDOA, AIF1, PFKFB4, GPX4, ENO1, IFIT3, IFIT2, SQSTM1, CD40, TAP2, RELA, NFKB2, ICAM1, FASN, PLD4, LDHA, STEAP3, G6PD, LAIR1, OSBPL1A, SETD2, STAT2, TAPBP, GSTA3, HMOX1, CASP4, CHKB, PARP9, ALDH1L1, STAT1, THBD, FAM20C, PTGS2, AKT1, IGF2R, PGK1, PIKFYVE, GPX7, IRF8, MPI, CRELD2, TKFC, PGM1, ENO2, ACO2, PSAT1, IFI30, MST1R, IKBKG, ALKBH3, CD63, MRC1, TLR4, TFRC, ANXA4, IL4I1, GCDH, AKT2, OXCT1, WFS1, SLC1A5, PDIA4, FAS, LTF, HEBP1, WARS1, ALDOC, IL1RN, SLC7A2, ASNS, GPI, CD200R1, PKM, ANPEP, FUCA2, ABCB7, AUH, ENO3, GLUD1, PSAP, NDRG1, TLR8, PGAM2, FAR1, NFKBIE
Column: ACEL-22-e13856-s007.xlsx-protein_markers_of_polarization-protein_abbreviation
Caption: over 50 protein markers that are characteristic for either M1‐like or M2a‐like macrophages (Table **S2**)  Table S2  Click here for additional data file

Genes (22): GCDH, GLUD1, ALKBH3, CD40, ENO1, STAT1, TAP2, GSTA3, ENO2, IFIT2, PGM1, IKBKG, LDHA, STAT2, NFKB2, PARP9, G6PD, PKM, PLD4, GPI, ALDOA, ENO3
Column: ACEL-22-e13856.pdf-6-4

Genes (27): PFKFB4, ANXA4, IGF2R, NFKBIE, GLA, CRELD2, RETNLB, IRF8, CASP4, PIKFYVE, MRC1, FAR1, SLC1A5, FAM20C, ASNS, TLR8, ABCB7, ANPEP, AUH, AKT2, PGAM2, WFS1, PDIA4, PSAT1, CD63, STEAP3, IFI30
Column: ACEL-22-e13856.pdf-6-5MFI

Paper: PMC10352559
